Paper: PMC2683190
Gene lists read by software from the paper's tables and supplementary files (Rummagene). Names were converted to human gene symbols, whatever the organism studied; row order is not kept.

Column: v1.xml-Table_I-Name
Genes (6): LIF, BDNF, RPL19, CNTF, OSM, CLC
